Gene lists read by software from the paper's tables and supplementary files (Rummagene). Names were converted to human gene symbols, whatever the organism studied; row order is not kept.

Genes (19): ITGA8 ATP11C DIPK2B EIF2S3 ZFX ZNF75D CNTNAP2 GREM1 AFF2 SFRP4 CYP17A1 CAPN8 UBA1 SYAP1 KDM6A PIGX NT5C2 RPL15 GYG2
Column: ijms-26-11387.nxml-Table_2-Gene_ID

Paper: PMC12691978
